Gene lists read by software from the paper's tables and supplementary files (Rummagene). Names were converted to human gene symbols, whatever the organism studied; row order is not kept.

Genes (200): AAK1, ACAT1, ACTBL2, ACTG1, ACTR1A, ACTR1B, ACTR3, ALG2, ANK3, AP2A1, AP2A2, AP2B1, AP2M1, AP3B1, AP3B2, AP3D1, AP3M2, AP3S1, AP3S2, ARFGEF1, ARFGEF2, ARMC8, ATP1A1, ATP1B2, ATP2A2, ATP5F1A, ATP5PO, ATP6V0A1, ATP6V1E1, ATP6V1H, BASP1, C1QB, C1QC, CAMK2A, CANX, CDC42, CHMP4B, CKB, CLTA, CLTB, CLTC, CNOT1, CNTN1, COXFA4, CRMP1, CRYAB, CTBP1, CXCL14, CYC1, DDX3X, DMXL2, DNAJA2, DNAJA3, DNM1, DYNC1H1, DYNC1LI1, DYNC1LI2, DYNLL1, DYNLRB1, EIF3F, EIF4G2, ERH, FGF12, FLG2, FLOT1, G3BP2, GAPDH, GFAP, GID8, GLUL, GOT2, GRN, H1-0, H1-3, HDAC11, HNRNPK, HP1BP3, HSD17B10, HSD17B12, HSPA2, HSPA9, HSPD1, IDH3A, IDH3G, ITPR1, LDHB, LUC7L2, LY6H, MAP6, MATR3, MBP, MDH1, MIF, MLF2, MRPL34, NIPSNAP1, NSF, PABPC1, PACSIN1, PCBP1, PCBP2, PDHA1, PDHB, PFKL, PFKM, PFKP, PKM, PRNP, PRPS1, PUF60, PURA, RAB10, RAB14, RABL6, RAC1, RACK1, RBM14, RCN1, RCN2, RHOC, RPL10A, RPL11, RPL12, RPL13, RPL18, RPL21, RPL22, RPL22L1, RPL23A, RPL26, RPL27, RPL27A, RPL28, RPL32, RPL35A, RPL38, RPL7, RPL7A, RPL8, RPLP0, RPS11, RPS14, RPS15, RPS16, RPS18, RPS19, RPS26, RPS3A, RPS5, RPS7, RPS8, RTN1, RTRAF, SCN10A, SCN2A, SCN2B, SDF2, SDF2L1, SDHA, SEPTIN7, SERBP1, SFXN1, SFXN3, SFXN5, SLC12A6, SLC25A12, SLC25A13, SLC25A22, SLC25A3, SLC25A5, SLC2A1, SLC4A4, SNAP25, SNRPD2, SRSF1, STXBP1, SUCLA2, SYN2, SYNGR1, SYP, SYT5, TCP1, TECR, TMEM33, TPI1, TPPP, TRIM21, TUBA4A, TUBB2B, TUBB3, TUBB4A, UQCRC2, UQCRH, VAPA, VPS29, VPS35, YWHAB, YWHAG, YWHAH, ZCCHC17
Column: supp_M114.040055_mcp.M114.040055-6.xls-One_hit_wonders_PTMs_removed-Unnamed_10
Caption: Supplemental Data

Genes (195): AAK1, ACAT1, ACTBL2, ACTG1, ACTR1B, ACTR3, ALG2, ANK3, AP2A1, AP2A2, AP2B1, AP2M1, AP3B1, AP3B2, AP3D1, AP3M2, AP3S1, AP3S2, ARFGEF1, ARFGEF2, ARMC8, ATP1A1, ATP1B2, ATP2A2, ATP5F1A, ATP5PO, ATP6V0A1, ATP6V1E1, ATP6V1H, BASP1, C1QB, C1QC, CAMK2A, CANX, CDC42, CHMP4B, CKB, CLTA, CLTB, CLTC, CNOT1, CNTN1, COXFA4, CRMP1, CRYAB, CTBP1, CXCL14, CYC1, DDX3X, DMXL2, DNAJA2, DNAJA3, DNM1, DYNC1H1, DYNC1LI2, DYNLL1, DYNLRB1, EIF3F, EIF4G2, ERH, FGF12, FLG2, FLOT1, G3BP2, GAPDH, GFAP, GID8, GLUL, GOT2, GRN, H1-0, H1-3, HDAC11, HNRNPK, HP1BP3, HSD17B10, HSD17B12, HSPA2, HSPA9, HSPD1, IDH3A, IDH3G, ITPR1, LDHB, LUC7L2, LY6H, MAP6, MATR3, MBP, MDH1, MIF, MLF2, MRPL34, NIPSNAP1, NSF, PABPC1, PCBP1, PCBP2, PDHA1, PDHB, PFKL, PFKM, PFKP, PKM, PRNP, PRPS1, PUF60, PURA, RAB10, RAB14, RABL6, RAC1, RACK1, RBM14, RCN1, RCN2, RHOC, RPL10A, RPL11, RPL12, RPL13, RPL18, RPL21, RPL22, RPL22L1, RPL23A, RPL26, RPL27, RPL27A, RPL28, RPL32, RPL35A, RPL38, RPL7, RPL7A, RPL8, RPLP0, RPS11, RPS14, RPS15, RPS16, RPS18, RPS19, RPS26, RPS3A, RPS5, RPS7, RPS8, RTN1, RTRAF, SCN2A, SCN2B, SDF2, SDF2L1, SDHA, SERBP1, SFXN1, SFXN3, SFXN5, SLC12A6, SLC25A12, SLC25A13, SLC25A22, SLC25A3, SLC25A5, SLC2A1, SLC4A4, SNAP25, SNRPD2, SRSF1, STXBP1, SUCLA2, SYN2, SYNGR1, SYP, SYT5, TCP1, TECR, TMEM33, TPI1, TPPP, TRIM21, TUBA4A, TUBB2B, TUBB3, TUBB4A, UQCRC2, UQCRH, VAPA, VPS29, VPS35, YWHAB, YWHAG, YWHAH, ZCCHC17
Column: supp_M114.040055_mcp.M114.040055-8.xlsx-Quant-Gene_ID
Caption: Supplemental Data

Paper: PMC4424400
